Gene lists read by software from the paper's tables and supplementary files (Rummagene). Names were converted to human gene symbols, whatever the organism studied; row order is not kept.

Genes (27): IFIT2 IFIT3 MX1 IFNG IL10 STAT2 OAS3 IFI6 CXCL10 IFNB1 IRF1 ITGAL ISG15 IRF7 OAS2 CXCL8 IFITM3 IL12A IFITM2 STAT1 IRF9 ITGB2 ISG20 MX2 IFITM1 USP18 IFNAR2
Column: jjaa022_suppl_supplementary_file_1.xlsx-SF1_Human_mucosa_biopsies-Unnamed_1
Caption: several canonical ISGs were significantly upregulated in mucosa during active disease [Figure 1 and **Supplementary File 1**]  Click here for additional data file

Genes (22): IRF1 IFITM1 IFIT2 IRF7 USP18 IRF9 MX1 ISG15 ISG20 IFITM3 IFITM2 IFNAR2 MX2 IFI6 OAS2 ITGB2 IFIT1 STAT2 ITGAL OAS3 IFIT3 STAT1
Column: jjaa022_suppl_supplementary_file_1.xlsx-SF2_Microdissected_colon_epit-Supplementary_File_2_RNA_sequencing_of_laser_captured_microdissected_LCM_epithelial_monolayer; jjaa022_suppl_supplementary_file_1.xlsx-SF2_Microdissected_colon_epit-Unnamed_1
Caption: several canonical ISGs were significantly upregulated in mucosa during active disease [Figure 1 and **Supplementary File 1**]  Click here for additional data file

Genes (26): NUDT4 IFI6 NEK5 GTF2H3 CXCL10 ICAM1 TANC2 NDFIP2 BDH2 DGCR8 SH3RF3 CXCL8 PTMA CD207 DDX5 IFT27 CEACAM7 PAIP2B MTMR1 GNAQ PRSS8 HIVEP3 CLPTM1 DIP2B RAB21 CEP78
Column: jjaa022_suppl_supplementary_file_1.xlsx-SF4_Human_3D_colonoids-Supplementary_File_4_RNA_sequencing_of_human_3D_colonoids_from_non-IBD_control
Caption: several canonical ISGs were significantly upregulated in mucosa during active disease [Figure 1 and **Supplementary File 1**]  Click here for additional data file

Genes (27): CXCL8 IRF7 IFNAR2 MX1 IFITM2 ICAM1 CXCL10 IRF9 OAS2 IFI6 IFIT2 IFIT1 STAT2 ITGAL IFNGR1 IFITM1 IRF1 ISG20 ISG15 IFIT3 IFITM3 MX2 STAT1 USP18 ITGB2 OAS1 OAS3
Column: jjaa022_suppl_supplementary_file_1.xlsx-SF4_Human_3D_colonoids-Unnamed_1
Caption: several canonical ISGs were significantly upregulated in mucosa during active disease [Figure 1 and **Supplementary File 1**]  Click here for additional data file

Genes (7): NOD2 IL1R1 IL10RA TLR4 TLR3 TLR5 TLR9
Column: jjaa022_suppl_supplementary_file_2.xlsx-CXCL8_and_CXCL10_all_ligands-Unnamed_1
Caption: I IFN signature genes that encode antiviral and inflammatory mediators32,35 [Supplementary Figure 1B and **Supplementary File 3**]  Click here for additional data file

Genes (20): IFNAR1 IRF7 IFITM3 MX1 IFIT2 MX2 IFIT3 IFNAR2 IFI6 OAS1 IRF9 IFITM2 STAT2 ISG15 OAS2 IFIT1 IRF1 ISG20 IFITM1 STAT1
Column: jjaa022_suppl_supplementary_file_2.xlsx-Time_series_ISGs-Unnamed_2
Caption: I IFN signature genes that encode antiviral and inflammatory mediators32,35 [Supplementary Figure 1B and **Supplementary File 3**]  Click here for additional data file

Genes (595): IFI44L FASTK HAGHL POGLUT3 ACSL5 IFI27 PSMB8 NOCT FBP1 GSDMB HMGCS2 PTGS2 EIF2AK2 PPFIBP2 GJB4 USP18 MID2 ITGAV NINJ1 MALSU1 TNFRSF9 CYP2J2 ARHGDIB PBX3 MAOA UBD PLEKHJ1 ACVR2A LGALS3BP CXCL10 PDLIM7 CRYL1 PLAUR SLC40A1 LIN37 ZNF8 PROS1 GSDMD NUP62 SLC66A3 STAP2 CHN2 TAP1 RHOU GPATCH2 IRF9 PARP10 FAH CASP7 PHF11 EHHADH EXOC3L4 ABCC1 HADH TACSTD2 IRF1 NR1H3 SLC44A2 SLC44A3 MT1A VPS54 ELOVL6 IL23A GTF2E1 GLO1 MEIS2 KBTBD11 PIK3C2B SLC28A3 CXCL8 ZC3H18 PTRH1 CFB PPP2R5D CLASRP SPHK2 SORL1 CLRN3 OR2T6 TRIM21 PTPRB PPM1K HES6 HES4 IFITM2 ASS1 IL15 FHL3 DRAM1 ECHDC2 IL32 NDRG2 IFITM1 ZNFX1 ITFG1 CXCL16 PANX1 PI3 ADPRS HDAC5 C5orf15 RBM4B RRM1 SYNE4 CMTM4 ALDH1A3 SUN2 VCAM1 TAP2 PEX2 CAPN9 RAB11FIP1 ENC1 PDSS1 TRIM37 GRTP1 UBE4B TCN1 SGPP2 ZNF543 TGIF1 C19orf47 COL16A1 PBK GLTP NTSR1 RAB35 CSAG2 PMM1 PPP1R1B TRIM5 MYH10 SQSTM1 ABCG2 FSCN1 PRKACB SSH3 PTP4A3 CDK19 ULBP2 BMPR1A CD68 CIMAP2 RAET1L MRPL52 EPM2A CYP4V2 TSPYL4 IER3 TNFAIP3 CAPS TYSND1 B4GALT5 RARRES1 SP110 FAM117B SLC25A24 TUBB2B ARB2A PDGFB THNSL2 OASL ADAM8 PLK4 EPB41L4A RHOB GATA2 EPHB4 TAPBP CALM1 USP7 GNAI1 LRRC37B WARS1 GPC4 PNPLA7 NCOA7 TRIM31 VIL1 IRF6 RHOF ZNF555 RNF141 OGFR SPRR3 GCHFR MT1X PLSCR1 CEP20 ULK3 MPPE1 PHGR1 ATXN1L PLAU PARP9 HPGD IFIH1 NGEF AGO3 ZNF697 OAS1 ALDH3A2 AQP5 GBP1 SLC15A3 MMP7 CD47 SBNO2 ACO1 NFKB1 MYOM3 KRT17 CMBL MIB2 ATP6V0E2 NMRK1 DYRK3 HOPX IL15RA PSMB9 LTB XRCC3 IRF7 SERPINA3 IFNAR2 ZNF254 MOB3C SPA17 TEX264 TGFBI CGNL1 TCFL5 SPRR1A KLHL2 ZNF319 SORBS3 XRN1 TOMM20 LOXL4 SLC25A22 RRP9 TMEM33 PMAIP1 CRIP2 CLIC3 RIPK2 DKK1 ATP6V1B1 SMARCD3 TYMP LAMC2 TRIB2 CX3CL1 ANKFY1 SOSTDC1 VAV2 KLK3 BLTP1 UNG CCT5 MDK ERAP2 NFKBIB RAB40B ALDH3B1 NOA1 DGCR8 SLC43A2 MOV10 KPNA1 GALNT11 FAM204A FAM43A SNTA1 EPSTI1 CSTF1 PARP14 BTBD16 FAABTP APBA3 SLC45A1 TRPV6 FBXL6 ATAT1 UBE2L6 UQCC3 SPRY1 GCH1 VHL FLOT2 SLC25A28 LIPA MT2A HFE DYNC1I1 ARHGAP10 RSAD2 MRAP2 SAT1 MED24 HNF1B LIF COXFA4L3 MX1 ANGEL1 KLK10 COL17A1 KHDC4 CCL22 EMP3 PARP12 MTMR11 RCN2 BCAS1 PLBD1 PTGES REC8 HDGFL2 NIPSNAP1 SLC71A1 TNFRSF14 TOP2A SHFL PARPBP CDKN3 PATL1 SCMH1 CXCL1 HLA-E DEGS1 PHKB CCDC106 SEPHS1 MYD88 FARP1 S100A3 RNF19B CXCL6 SMIM11 PRR21 EPAS1 KRT16 USP13 FGD2 ADAR ICAM2 ACP2 XAF1 KLHL5 ALG10B CNTRL SNCAIP TDRD7 CSF2 TSNARE1 TSPAN8 LY6E DERA LXN CDCA7 HLA-B NEURL3 DCXR NME4 GBA2 CD83 BTN3A2 JPT1 GNPDA1 XDH NFE2L3 SPINK5 AMZ2 TMEM14A TAGLN3 YTHDC2 AXL GBP4 DNAAF2 SERPINB8 PRTFDC1 MAFB CCL20 RPS26 HOXB8 RASGRP3 FRMD8 ZC3HAV1 SQOR SLC29A4 NUDT7 CLYBL ISG15 HLA-F ZBTB46 IFI44 SPC25 CAVIN3 KLHL12 BCL3 TNFSF13B ANXA9 DHX58 MAP4K4 FANCE CHD1L PDZK1 PLAAT4 ACOT9 NFKB2 ICAM1 SOD2 GCA KLF12 ITGB7 DHDH ASCL2 MGST2 ANO9 TSC2 C5 PODXL ADRM1 TBC1D17 NEK6 HENMT1 PTK7 LINS1 LYSMD2 TCEA3 FUCA1 IFT38 LIPE LGALS9 DSTYK BTG3 ACP3 MX2 NFKBIA SP100 GPX3 CIRBP SGSH CD74 DTX1 TCF7 SESTD1 GASK1B IFI35 PLEKHA4 CYTH2 CCND3 SSBP2 TGDS AFAP1L2 BIRC5 CTHRC1 SGO1 MT1G IFIT2 PROM2 CMTR1 AQP3 MMD FGD6 TMEM160 CEACAM1 UNC119B CTSH P2RY2 TNIP1 SLC5A1 SPAG9 IQGAP2 SDC4 PDCD6IP BIRC3 ATP9A ANKRD29 CXCL11 RHBDF2 NACC2 ANKRD22 RIIAD1 HELZ2 CTDSPL KYNU CMPK2 IFITM3 TRAFD1 CAT MTLN DPYSL2 TMEM140 ATF3 PPM1M IFI16 GK NAMPT ERN2 IFIT3 IDH1 PGM2 DOCK1 LAMP3 DIS3L PSME2 TNFSF10 OAS2 STAT2 ZNF69 ANKHD1 MUC20 ENTPD5 GALNT12 CSRNP1 LAP3 EFHD2 GSK3B PIAS3 MEN1 TRIM29 E2F2 RAVER2 SERP2 ANXA13 GRINA PSMB10 EHD4 IFIT1 AGO1 TM4SF19 KRT7 SLFN5 WFDC2 POLR3GL CAV1 LIG1 SLC7A2 ZDHHC14 CAPN13 FZD4 RIGI FGFR3 STAT1 TTC39B BST2 VIPR1 COL12A1 ISG20 UBASH3B REEP6 ANXA2 SLC2A6 TK2 LSR TENT5A SLC9A7 SDCBP ZDHHC12 MSRB2 CYP4B1 TNF GBP2 SMCO4 DNTTIP1 SH3RF2 ITGA9 HOXC4 IMPA2 NUB1 CCNT1 CNN3 SGK1 FOXD2 THOC3 IFI6 ANTKMT KLF4 RELB CD14 VAMP5 FCGR2A CLEC3A SOS2 TBC1D9 PIWIL4 DDX60 INKA2 CSGALNACT2 ZMAT3 RNF148 MEIS3 SLC7A7 OPTN
Column: jjaa022_suppl_supplementary_file_2.xlsx-Poly_IC_p_0_06-Unnamed_8; jjaa022_suppl_supplementary_file_2.xlsx-Poly_IC_p_0_06-Unnamed_20
Caption: I IFN signature genes that encode antiviral and inflammatory mediators32,35 [Supplementary Figure 1B and **Supplementary File 3**]  Click here for additional data file

Genes (567): GBP4 CGNL1 NCOA7 ZNF543 CXCL6 TMEM140 ZNF319 RHBDF2 IFI16 ENTPD5 CDCA7 DNTTIP1 CALM1 MT1G NFKB2 SDCBP XRCC3 MAFB PBK PI3 ABCG2 CLRN3 ACKR4 TAPBP MPPE1 USP18 JUP PGM2 CAT TRPV6 SLC9A7 DYNC1I1 OPTN LIF IFT38 KLK3 OASL CXCL16 SP100 SPA17 HLA-B ITFG1 COL16A1 SLC25A22 CXCL8 STAT2 PARP14 ZDHHC12 SPAG9 SERPINA3 LXN TENT5A EHHADH NINJ1 RPS26 IER3 COL12A1 NTSR1 TNFSF13B TK2 ATXN1L FGFR3 HADH HMGCS2 LAMP3 ULK3 BLTP1 PLAUR HES6 RARRES1 FZD4 TAGLN3 FARP1 SQSTM1 GPATCH2 BTBD16 HDGFL2 XAF1 INKA2 RAB35 ANKHD1 ZC3H18 SOSTDC1 SLFN5 PTGS2 MID2 PLAAT4 SLC5A1 IFIH1 FAM43A CLYBL CD83 ABCC1 CXCL10 IFITM3 ALDH3A2 TCEA3 PSMB10 CX3CL1 LIG1 IL15 ASS1 CAPS VCAM1 GSDMD ATF3 HELZ2 ENC1 PTRH1 NR1H3 ACO1 GNAI1 CYP4B1 CXCL1 SGK1 FAM204A EIF2AK2 IL32 ANXA9 NAMPT FUCA1 STAT1 TCF7 DTX1 FBP1 RNF19B VIL1 RHOF FAABTP RCN2 CIRBP ZNF555 FGD6 IDH1 RHOB DRAM1 PLK4 LOXL4 NUDT7 CLASRP IL23A ATP9A ANKRD29 ZNFX1 EFHD2 IRF1 IRF7 ACP3 CMPK2 EPHB4 GSDMB CSF2 RAB40B SGO1 AQP3 CD68 IFI44 CRYL1 CSTF1 PDSS1 UBASH3B PRKACB PNPLA7 RAB11FIP1 VAMP5 LIPA SESTD1 THOC3 BIRC3 TNFRSF9 SPRR1A CEACAM1 SLC45A1 OAS2 PDCD6IP ZNF254 ANGEL1 KPNA1 NFE2L3 PARPBP PTP4A3 PEX2 SLC2A6 ALG10B PARP9 TSPAN8 AQP5 IL4I1 CDK19 ECHDC2 MRAP2 MYD88 IFIT2 NMRK1 HOXC4 TGDS SLC71A1 CAPN13 TYMP IFITM1 REC8 DERA SORBS3 SNCAIP SLC40A1 ISG15 SNTA1 COL17A1 GTF2E1 MGST2 ITGAV FCGR2A GSK3B KRT16 GATA2 GBP1 ARHGAP10 KLF12 ITGB7 EPM2A KRT7 CYTH2 PIWIL4 TNIP1 IFIT1 ALDH3B1 DEGS1 PLEKHJ1 DHDH CDKN3 ANO9 RNF148 C19orf47 SPINK5 LSR NFKBIA CTSH CCL20 USP13 CASP7 ACSL5 BST2 CAVIN3 CNTRL HAGHL RELB TMEM160 SORL1 BTG3 MT1X CNN3 RNF141 FASTK ARHGDIB ATP6V0E2 COXFA4L3 HENMT1 EPSTI1 MALSU1 DNAAF2 KLK10 SYNE4 TYSND1 PLEKHA4 PPP2R5D FLOT2 KLHL12 REEP6 HDAC5 SHFL CHD1L KBTBD11 RIGI PMM1 UBE4B CEP20 LYSMD2 PPFIBP2 SPC25 IFIT3 SMCO4 SOS2 NME4 ATAT1 GPC4 TUBB2B TBC1D17 MRPL52 IL15RA CMBL OAS1 PARP12 SPHK2 ITGA9 PTPRB PPM1K MDK ANKFY1 CD47 PBX3 FSCN1 KLF4 SLC7A2 ADRM1 DPYSL2 GBA2 AGO3 SERPINB8 VIPR1 ICAM1 IL6ST POLR3GL FAM117B RRM1 BTN3A2 RBM4B FBXL6 MEIS2 IFI35 SMIM30 DSTYK SUN2 FRMD8 TACSTD2 TRIM29 PODXL TSNARE1 FOXD2 GRINA TDRD7 ACVR2A AGO1 CSRNP1 MX1 UNC119B TOP2A SLC66A3 CCND3 PHGR1 CXCL11 FAH EMP3 ANXA13 IQGAP2 SLC43A2 NFKB1 CLIC3 GNPDA1 FANCE CD14 P2RY2 MX2 C5 ACP2 HOPX GCA PPM1M SLC25A24 CLEC3A TGIF1 TAFAZZIN AMZ2 TRIM21 BIRC5 CCNT1 POGLUT3 RAVER2 HPGD TRIM5 PLBD1 DYRK3 CYP4V2 TSC2 ZBTB46 ZC3HAV1 WFDC2 RHOU EPAS1 TNFAIP3 SPRR3 NEURL3 SLC28A3 ADAR SERP2 CMTR1 KLHL5 PROM2 TCFL5 LGALS3BP RAET1L ANTKMT TRIB2 DIS3L JPT1 SEPHS1 RETREG3 GBP2 PDZK1 PARP10 CRIP2 RRP9 APBA3 ATP6V1B1 KYNU NEK6 PPP1R1B SP110 TBC1D9 MMP7 IRF9 TTC39B LY6E SLC25A28 GLO1 SAT1 TCN1 PANX1 AFAP1L2 MED24 CIMAP2 RACK1 CCL22 OR2T6 PMAIP1 SLC29A4 C5orf15 TSPYL4 DKK1 IMPA2 DDX60 PLAU SH3RF2 HOXB8 SLC44A3 GCHFR HES4 AXL SLC15A3 MAOA TNFRSF14 SCMH1 SQOR GASK1B SSBP2 ISG20 MIB2 GALNT12 IFITM2 DCXR PRTFDC1 DGCR8 RIPK2 EHD4 NFKBIB IFNAR2-IL10RB OGFR TGFBI NIPSNAP1 CEP131 MT2A GPX3 MMD PTK7 MSRB2 SPRY1 FHL3 MUC20 MOB3C UBE2L6 CTDSPL STAP2 WARS1 DOCK1 ASCL2 NOA1 LGALS9 TNFSF10 NGEF GALNT11 ARB2A ERAP2 PIK3C2B DHX58 GRTP1 SGPP2 E2F2 EXOC3L4 MTMR11 PLSCR1 BCAS1 SDC4 KLHL2 ULBP2 PDLIM7 KHDC4 IFI6 ANKRD22 ANXA2 CMTM4 MOV10 CCT5 SSH3 DYNLT2B BMPR1A CAV1 RASGRP3 LIPE TMEM14A EPB41L4A IFI27 SGSH CAPN9 TEX264 CSGALNACT2 PHF11 NDRG2 MT1A CYP2J2 B4GALT5 TMEM33 USP7 SLC44A2 IFI44L PROS1 ICAM2 TRAFD1 SMIM11 SLC7A7 PDGFB CCDC106 TRIM37 ERN2 PIAS3 ZMAT3 UNG THNSL2 ELOVL6 LINS1 ZNF697 FGD2 GJB4 PSMB9 LAMC2 MEN1 BCL3 SMARCD3 ALDH1A3 ADPRS UQCC3 YTHDC2 CTHRC1 XRN1 NACC2 SBNO2 NUB1 MYH10 VHL CD74 XDH GCH1 ZDHHC14 PHKB PATL1 RSAD2 ACOT9 S100A3 IRF6
Column: jjaa022_suppl_supplementary_file_2.xlsx-Poly_IC_p_0_06-Unnamed_9
Caption: I IFN signature genes that encode antiviral and inflammatory mediators32,35 [Supplementary Figure 1B and **Supplementary File 3**]  Click here for additional data file

Genes (38): RALGPS1 TBC1D17 TGFB2 PDCD6IP MATK PTRH1 CTHRC1 TGIF1 RAB18 MATN3 SGPP2 DNA2 BCAS4 SLC46A1 CEP78 PRDM9 KYNU CDH15 IL23A BIRC5 DCXR POLRMT NFRKB TNFAIP3 ALOX5AP INO80B ATAD5 PRPH IFT38 ATAT1 ZNF334 RASSF9 SGO1 LAMC2 TIPE3 SLC7A6 ENTPD5 BHLHE41
Column: jjaa022_suppl_supplementary_file_2.xlsx-LPS_p_0_06-LPS_induced_gene_expression_p_0_06; jjaa022_suppl_supplementary_file_2.xlsx-LPS_p_0_06-Unnamed_5
Caption: I IFN signature genes that encode antiviral and inflammatory mediators32,35 [Supplementary Figure 1B and **Supplementary File 3**]  Click here for additional data file

Genes (40): BIRC5 TBC1D17 RALGPS1 TNFAIP3 IL23A ATAT1 RASSF9 PTRH1 TGFB2 ZNF334 RETREG3 TIPE3 PRPH NFRKB CEP78 CTHRC1 KYNU BHLHE41 DCXR ATAD5 CDH15 TAFAZZIN TGIF1 SGO1 IFT38 PRDM9 SLC7A6 ENTPD5 PDCD6IP RAB18 POLRMT SGPP2 SLC46A1 MATK BCAS4 DNA2 LAMC2 ALOX5AP INO80B MATN3
Column: jjaa022_suppl_supplementary_file_2.xlsx-LPS_p_0_06-Unnamed_6
Caption: I IFN signature genes that encode antiviral and inflammatory mediators32,35 [Supplementary Figure 1B and **Supplementary File 3**]  Click here for additional data file

Genes (128): FSCN1 IL32 VPS33A DOLK IER3 CXCL8 ACO2 ANKRD49 PLPP3 FLRT3 IER2 IL17C CIMAP2 FEN1 CXCL10 GOLGA1 ATAT1 SIRT2 NFRKB SLC2A12 BIRC3 CCL20 NUP62 SERPINA3 PELO GINS2 INO80B AADAC SLC29A4 CENPW SPINDOC ASB1 BTG3 ZNF334 CTSB ITGB3BP LANCL1 BLCAP SLC2A6 CAPN13 FAM117B PURA CFB SDC4 SGPP2 TMT1B AFAP1L2 LTA PLEKHA7 PPIB LUC7L2 RNASET2 DYNC1I1 TAOK3 ENTPD5 CYP3A7 CCDC60 CXCL1 NAP1L5 NINJ1 SMTN HOXB3 KYNU CD34 S100A3 TNIP2 ARL8B ABL2 TCEA3 BMPR1A CXCL6 ALOX5AP TTYH3 CXCL2 MRPS14 FAH TPBG TNFAIP3 TGFB2 LIF PHKA1 AFAP1 TBC1D17 SCMH1 CTHRC1 PRPH MMP7 TNF DEPDC1B C5 AGPAT1 CCZ1B KRR1 LTB ALDH3B1 MOB1A PDCD6IP H2AC25 PI3 ATP7B ARAP2 ZWINT SOD2 IGFL4 CD83 CLIC3 SBNO2 ZNF629 MYOM3 KIF4A CCNT1 DCLK1 TMED1 LCN2 ANGEL1 CBX8 BCL3 DCAF5 DENND11 ABCC1 ARSK TMEM203 ZNF319 ACTR8 IL23A MAPK1IP1L LOXL4 GK
Column: jjaa022_suppl_supplementary_file_2.xlsx-Flagellin_p_0_06-Flagellin_induced_gene_expression_p_0_06; jjaa022_suppl_supplementary_file_2.xlsx-Flagellin_p_0_06-Unnamed_5
Caption: I IFN signature genes that encode antiviral and inflammatory mediators32,35 [Supplementary Figure 1B and **Supplementary File 3**]  Click here for additional data file

Genes (121): CAPN13 NFRKB BTG3 ENTPD5 ACO2 IL23A MAPK1IP1L ATAT1 CCZ1B CXCL1 ATP7B ITGA1 C5 CXCL6 ZNF319 TTYH3 CD83 CXCL10 ITGB3BP SBNO2 PDCD6IP H2AC25 ZNF334 RPL13A SDC4 LUC7L2 PI3 KYNU CCDC60 ABCC1 GOLGA1 TCEA3 IL32 S100A3 CLIC3 TAOK3 HOXB3 CCL20 SMTN BMPR1A PURA SLC2A12 TAFAZZIN CXCL2 CYP3A7 PHKA1 SERPINA3 FAH IER2 CENPW RNASET2 DYNC1I1 TMEM203 PRPH AFAP1 FSCN1 BIRC3 LANCL1 CTSB IER3 CTHRC1 ALOX5AP FAM117B ARSK CD34 KIF4A AFAP1L2 PLPP3 ZWINT LOXL4 TMT1B LIF CXCL8 PLEKHA7 ANKRD49 NAP1L5 INO80B TNIP2 ASB1 TMED1 MOB1A AADAC ARL8B SPINDOC SIRT2 BLCAP MRPS14 NINJ1 MMP7 CCNT1 FLRT3 TBC1D17 DEPDC1B ANGEL1 ALDH3B1 ACTR8 CIMAP2 DCLK1 ABL2 ARAP2 SCMH1 IL17C TNFAIP3 SLC29A4 DENND11 IGFL4 KRR1 SLC2A6 PPIB IL4I1 TGFB2 GINS2 DOLK TPBG RETREG3 ZNF629 LCN2 RACK1 BCL3 SGPP2 CBX8
Column: jjaa022_suppl_supplementary_file_2.xlsx-Flagellin_p_0_06-Unnamed_6
Caption: I IFN signature genes that encode antiviral and inflammatory mediators32,35 [Supplementary Figure 1B and **Supplementary File 3**]  Click here for additional data file

Paper: PMC7392169 (part 1 of 4)
